Source: Rummagene, which extracts columns of genes from supplementary tables. Genes are given as human symbols even where the study used another organism, and not in the table's order.

Genes (17): IL18, WTAP, NLRP3, ALKBH5, IL6, FTO, AIM2, YTHDC2, YTHDF2, METTL3, CASP1, YTHDC1, METTL14, YTHDF3, NLRP1, GSDMD, YTHDF1
Column: cells-14-01437.nxml-Table_1-Gene

Paper: PMC12468460
